Paper: PMC11866876
Gene lists read by software from the paper's tables and supplementary files (Rummagene). Names were converted to human gene symbols, whatever the organism studied; row order is not kept.

Column: 12951_2025_Article_3242.nxml-Table_1-Gene
Genes (7): AR, CTNNBIP1, DKK1, GAPDH, SRD5A2, TGFB1, VEGFA
